Source: Rummagene, which extracts columns of genes from supplementary tables. Genes are given as human symbols even where the study used another organism, and not in the table's order.

Genes (122): WT1, RB1, NFE2L2, KRAS, TBL1XR1, ERCC2, PBRM1, FGFR3, SMAD4, TLR4, CTNNB1, ERBB4, KDM5C, PCBP1, ATRX, NCOR1, SPOP, EGFR, PIK3CG, APC, FOXA1, ACVR1B, VHL, SMC3, SF3B1, SMAD2, TET2, BRCA2, KIT, CDKN1B, AR, H3-5, RAD21, DNMT3A, MECOM, NRAS, SOX17, NFE2L3, PTPN11, BAP1, CHEK2, PPP2R1A, TSHZ3, STK11, EPHB6, AKT1, CEBPA, RUNX1, H2BC5, FBXW7, MTOR, NF1, KDM6A, PDGFRA, SIN3A, TSHZ2, MAPK8IP1, U2AF1, EPPK1, ASXL1, FLT3, CDKN2A, AJUBA, IDH1, SMC1A, CDKN2C, EP300, BRCA1, USP9X, ATR, FGFR2, PHF6, NOTCH1, TGFBR2, AXIN2, CCND1, B4GALT3, STAG2, TBX3, ACVR2A, BRAF, ARID5B, CBFB, LRRK2, KMT2C, SETBP1, GATA3, RPL5, CDKN1A, MAP2K4, FOXA2, LIFR, NAV3, ELF3, IDH2, ARID1A, EGR3, ARHGAP35, NPM1, PIK3R1, CDK12, ATM, HGF, MAP3K1, POLQ, PRX, SETD2, H1-2, KEAP1, RPL22, NSD1, CTCF, PTEN, CDH1, TP53, EIF4A2, EPHA3, SOX9, VEZF1, PIK3CA, TAF1, EZH2
Column: mmc3.xlsx-Table_3-Unnamed_9
Caption: Supplementary tables

Genes (14): IWS1, EPB41L4A, NOTCH3, CRISPLD1, PBRM1, TSC2, RGS12, PTPRU, CHD8, SMARCA4, GNA11, SETBP1, STMN1, ZNRF3
Column: mmc3.xlsx-Table_4-Unnamed_2
Caption: Supplementary tables

Genes (10): PBRM1, STMN1, ZNRF3, NOTCH3, PTPRU, TSC2, GNA11, SETBP1, SMARCA4, CHD8
Column: mmc3.xlsx-Table_5-Unnamed_2
Caption: Supplementary tables

Genes (551): ANO6, DIP2B, PCDHB16, TEX13B, TSGA13, GPAT4, HMCES, LMTK1, KIAA1549L, HIP1R, YIPF3, PRKCSH, IDO2, DST, SLC22A13, FGD1, ZKSCAN2, NPC1L1, BCOR, ANXA3, UMODL1, POLA1, ADCK2, PTPN7, SYCP2, PBRM1, RASGRP4, DCAF13, PLEKHG5, ODC1, GREB1L, RGP1, ADAMTSL4, PNLDC1, ELL, LRRC49, SLITRK4, PRODH, MED12, KCNG1, SEPHS2, ZNF124, DLG3, AFDN, TENM3, SMARCA4, NCAPD3, UGT3A2, YLPM1, ZNF852, TOR2A, KIF20A, RBMS3, OR2J1, POLR1C, ZP3, SLC30A10, ZNF385B, CAMTA1, PTGIR, MYLK2, ZNF343, TBL3, DEFB125, TBX1, GRAMD4, MEMO1, MANSC1, PSD2, ARMC8, AHNAK2, ITIH5, GLYATL3, USP34, ESYT3, MYO10, ARID1B, RPTOR, HSPB7, TARBP1, TRIM46, TAGAP, GGH, TRIM32, TPCN1, CSRP2, ZNF678, SLC34A3, DUSP9, MAPK12, POLR1A, CD63, RNASE4, EFHB, MGME1, HAPLN4, NXPE2, UBE4B, CIT, NPDC1, SLC25A28, METTL25B, ADGRV1, CCNA2, ABCB6, PROM2, MFSD6, POLA2, IGF2BP3, ATN1, MTHFD1L, SPTBN4, SP2, DDX20, ZNF777, SCN4A, SREBF1, AMBRA1, MYOM2, LRWD1, FBN1, PRG4, DSPP, DHCR7, WDTC1, MYH10, PKHD1, GPR3, OSBPL5, NANOGNB, ATXN1, PFKP, PCM1, LRP4, PEX5L, SVIL, ADGRG1, MROH8, LRP10, INPP4B, SNX13, KIAA1755, SH3RF2, FN1, KDM2A, AGXT, CPNE6, ELOVL3, GAR1, PRPF40A, ARHGAP4, DMXL2, TRMT1L, EIF3A, SPIRE2, GBP1, SMCO3, AP3B1, NAP1L3, H1-7, PPP4R4, NKX3-1, GABBR1, PDE11A, PLSCR2, SPAG1, DKK2, CCT4, MUC17, KRT77, ANKRD50, GALNT15, GPD1L, PTPRU, ATG7, HIRIP3, CORO7, BRD3, GUCY1B1, TTI1, GTPBP1, TET3, CTSC, FOXG1, PNN, EPN1, OVOL1, CAPN7, DYSF, PREX1, NECAP1, NUGGC, MORC1, KPTN, MATN3, MANEA, MAP3K2, KAT6A, KLF5, ATP11A, BTNL8, PAX8, KARS1, OFD1, PARP8, CDKL5, RUNDC3A, STAU1, SYT10, CACNA1D, TOR3A, RALYL, CYP2C8, KLHL40, TMEM196, AQP1, ZNF598, MSH5, TP63, ZFYVE16, CELSR1, YME1L1, ZNF714, MAML3, TGM2, KIF14, OPA1, DYNC1H1, TNS1, ELL3, AFAP1L2, LONP1, PHF3, LEPR, FHOD1, DNMT3B, NEXMIF, CDC27, DNAJC6, PDGFRB, SCUBE1, NUP133, MT-CO1, SLC38A12, SERPINA12, NPR2, NLGN3, CAPN12, ARHGEF40, TIGD6, PPP1R14A, COPS4, HRC, HHAT, HTR3B, DEF6, CEMIP2, PSMD3, TMEM94, FBXL6, CEACAM21, URB1, TAAR8, RPTN, SP140, WDR17, CX3CL1, COL4A4, SLC39A8, COMMD5, RNF114, ACSM6, ZNF253, ZNF516, TRPM8, ASH2L, VWA5B1, EXOSC2, ANKRD17, NOTUM, C2orf66, CHD8, LILRB2, NKD2, ZNF99, ZNF106, HECW1, MAST4, BCL11A, ZNF544, OGFR, XKR7, ZNF543, ITGA2B, UBA5, PDK2, CRIM1, CNGB3, GALM, MMP20, IKBKB, REXO1, MAMDC4, GDPD3, MTA2, ADGRL2, TJP2, SCRIB, NBEAL2, FH, CNOT11, DDX41, MYO15A, MUC16, P2RY2, RAB1B, NLRC5, PERM1, CFAP44, TRIM50, RNF4, APOC1, MXRA5, RPE, GALR2, AGRN, ASXL1, CPNE7, RGS12, ZNF57, TBCD, APLP2, COL2A1, COL13A1, JAKMIP1, PIGT, MUC2, ZNF280A, CLPX, UBAP2, FGFR1, PLA2G4E, TENM2, GLYR1, GLUD1, E4F1, SCAP, KIF7, RAB11FIP1, OIT3, TBL1X, PGD, MAPK8IP3, ZDHHC14, PRDM2, GPR18, TNRC18, ADD2, NET1, SALL2, USP33, CARMIL2, RBM15, INSR, NUP88, MED12L, TIAM1, DNAJC13, PRR12, ENAH, PER2, TSPOAP1, KMT2C, MAZ, GNA11, SYNE2, EML1, SLCO1C1, GBA1, MT-ND5, RBM33, SEC16B, CLEC19A, G6PD, AFF3, AFG2B, COG3, MT-ND4, POLR2A, TNN, AMMECR1, ECM2, CR1, MYT1L, KRT20, ZNF100, PROSER3, INTS5, RBBP6, IPO4, MRPL58, ITGAL, PPM1F, NPHP3, ARID3C, IMP4, KATNA1, TRUB2, BAG6, TOPORS, HELB, GGT6, FRY, ZC3H13, MAP4K1, TIRAP, LYPD5, RPS6KC1, PRUNE1, EXOC3L2, GPR17, AGBL5, TMC3, DCHS2, OLIG3, SLIT3, ESPN, NDUFA8, SYDE1, CCDC13, TNFAIP2, ZNF800, SETBP1, ROR2, TGM6, PLCB2, CUL5, ARFGAP1, STX10, PYGM, MICAL2, NUP85, HIVEP2, COL12A1, STARD9, TTLL5, ZNF700, SEMA6B, CSNK1G2, TNXB, RBM38, SPAST, DZIP1, DOCK8, RBMXL3, TEDC1, JARID2, TRPV3, CACNA1F, TTN, DDX1, RFX7, DDX17, RIMBP2, ACAD8, MACIR, ZNF730, MYO1H, TSPEAR, TRDMT1, LIN7B, PHKG2, NUCLEOLIN, KDM4A, COX10, RBP4, ALG11, CPTP, CUBN, PROKR1, CPAP, AQP10, HBS1L, ZSWIM9, MAPK15, MINAR1, B3GNT4, MBOAT7, DKC1, AGBL4, AMER1, BCL2L10, CRISPLD1, PTPRC, ZNF555, XPO6, CACNA1I, ZNF280B, HGF, TUBGCP6, GLI1, GCKR, ARHGAP45, DXO, ING3, CDK18, SPEM2, FCSK, BTK, DAGLA, MTX1, FHIP1A, SPMIP10, EMILIN3, GARIN3, MST1R, TMEM268, ZNRF3, HSPB2, MED19, KRT33B, SLC25A44, HYKK, LILRB3, PEX2, SENP1, MYPOP, RPA4, CD68, COL28A1, NOTCH3, EVC2, PRR5, ZNF44, CPAMD8, ZIC2, TBK1, EPB41L4A, PRRC2A, SYTL3, STMN1, SRRM2, OR13H1, ZNF138, CEP72, ZSCAN12, PANX2, FAM204A, GLIS1, MNMIP1, LZTS2
Column: mmc3.xlsx-Table_6-Unnamed_1
Caption: Supplementary tables

Genes (6): KMT2A, PPARG, RARA, NUTM1, MRTFA, WWTR1
Column: mmc3.xlsx-Table_6-Unnamed_36
Caption: Supplementary tables

Genes (470): GLUD1, TBK1, MTHFD1L, DXO, MROH8, UBAP2, PEX5L, CUBN, IKBKB, SALL2, NAP1L3, SLC22A13, CDC27, ZNF730, TGM6, COL4A4, UGT3A2, NECAP1, MYO15A, BTK, CEMIP2, PGD, PREX1, KDM2A, MST1R, LEPR, HBS1L, DYSF, JAKMIP1, GARIN3, ZSCAN12, KIF20A, NEXMIF, RAB11FIP1, MGME1, MAPK15, EMILIN3, PHKG2, AGBL4, TNS1, TMEM196, TBL3, NET1, RUNDC3A, LIN7B, DNMT3B, MICAL2, RPA4, UBE4B, DUSP9, TENM3, UBA5, CYP2C8, PANX2, OSBPL5, TGM2, TAAR8, MED19, TRIM50, MED12, COPS4, GNA11, BAG6, TMEM268, CLEC19A, MED12L, GDPD3, SEPHS2, TP63, SMARCA4, KDM4A, PLSCR2, NCAPD3, LILRB3, TTI1, AMER1, WDTC1, PROM2, HTR3B, ADGRV1, GLYR1, BRD3, NOTUM, NUCLEOLIN, KLHL40, SLC25A28, TBL1X, RNASE4, NLGN3, PKHD1, OPA1, MAPK12, ADCK2, DSPP, OR13H1, HECW1, ABCB6, SYTL3, PIGT, FBXL6, CUL5, GABBR1, PRRC2A, HHAT, ZNF100, NBEAL2, UMODL1, CELSR1, AP3B1, HIVEP2, TTLL5, NUGGC, TIRAP, ARFGAP1, AFG2B, ADAMTSL4, MSH5, CORO7, KMT2C, CTSC, GGT6, CRIM1, CACNA1I, CPAP, TSGA13, TUBGCP6, KPTN, LZTS2, DCAF13, GRAMD4, CLPX, FRY, RAB1B, MAP3K2, AHNAK2, EIF3A, NUP88, MYPOP, ZNF678, GPR18, STMN1, MAPK8IP3, YIPF3, RBBP6, TJP2, PRDM2, XKR7, DKC1, SREBF1, PNLDC1, ZNF385B, SH3RF2, DNAJC13, RBMXL3, FAM204A, EFHB, COX10, DLG3, DKK2, TOR3A, HIP1R, ZNF800, TTN, PAX8, COL2A1, GALR2, SLIT3, TARBP1, PTPRU, SETBP1, FH, POLA1, SRRM2, DEFB125, PRUNE1, WDR17, TIAM1, ENAH, GALNT15, TOR2A, TNN, OFD1, AQP10, TRIM32, YLPM1, COL12A1, FHOD1, NUP133, AMMECR1, PRR5, C2orf66, HMCES, PER2, PCM1, TAGAP, AQP1, PLEKHG5, TPCN1, PPP1R14A, MUC17, PRG4, DST, NANOGNB, DZIP1, ZIC2, SNX13, KRT20, PROKR1, HSPB7, GPR3, ZNF106, PHF3, PLA2G4E, POLR1C, TIGD6, ACAD8, METTL25B, DDX17, TRDMT1, DNAJC6, HYKK, STARD9, TET3, TMEM94, GBA1, G6PD, NXPE2, PRODH, APLP2, AFDN, CD68, GLIS1, NPC1L1, DOCK8, AFAP1L2, TEX13B, PDK2, RPE, NPDC1, SERPINA12, MYOM2, SVIL, DDX41, SP140, GAR1, RBM38, SLC34A3, BTNL8, ZNF777, SPEM2, CDKL5, PSMD3, NDUFA8, CAPN7, SLC30A10, RBM33, PDGFRB, KAT6A, COG3, ELL3, CACNA1D, PRPF40A, RNF114, EPN1, ZNF138, FHIP1A, OR2J1, URB1, KLF5, PPP4R4, CPNE6, YME1L1, SLC25A44, FCSK, ECM2, IPO4, POLR2A, CCNA2, ESYT3, SCAP, CSNK1G2, RGS12, SMCO3, ANKRD50, ZNF343, AFF3, ELOVL3, ADD2, MYLK2, SYCP2, OLIG3, MNMIP1, ZNF253, OGFR, GPR17, POLR1A, ZNF44, ADGRL2, GLYATL3, SYT10, PFKP, ZP3, PTPRC, ZNF99, MUC2, ITIH5, NKD2, TRIM46, CDK18, MAML3, ZNRF3, ESPN, ARMC8, TNXB, RPTN, MAMDC4, AMBRA1, CEP72, MYH10, ZNF852, TRMT1L, SP2, CACNA1F, SLCO1C1, ARID3C, BCOR, NKX3-1, FN1, LILRB2, HGF, ALG11, RPS6KC1, TRUB2, MACIR, IDO2, GTPBP1, HIRIP3, STAU1, AGRN, TRPM8, GPD1L, COL13A1, DIP2B, ZNF57, ZSWIM9, TENM2, MTX1, CPNE7, MATN3, KIAA1755, RGP1, RBP4, TRPV3, RBMS3, DDX20, ZDHHC14, KCNG1, CIT, PNN, MXRA5, GUCY1B1, SEC16B, EPB41L4A, VWA5B1, FOXG1, COL28A1, ARID1B, KIF14, MAST4, FGD1, PSD2, ZNF124, ZNF280A, ING3, INTS5, ANKRD17, REXO1, ODC1, CCDC13, PPM1F, PARP8, ATXN1, KIF7, ATG7, PDE11A, DDX1, OVOL1, AGXT, JARID2, KRT33B, CNOT11, SYNE2, AGBL5, IGF2BP3, RBM15, ZNF555, PLCB2, MANEA, TSPEAR, MYT1L, ZFYVE16, TEDC1, EVC2, ASXL1, CRISPLD1, CAPN12, MORC1, ANXA3, PRKCSH, PTPN7, SPAG1, CNGB3, DEF6, ZC3H13, ATP11A, USP33, ASH2L, BCL11A, SCUBE1, RALYL, GBP1, SLC39A8, MAZ, ROR2, ARHGAP4, CX3CL1, CCT4, NLRC5, TBX1, TNRC18, POLA2, CAMTA1, LRP4, MEMO1, PYGM, NPR2, PBRM1, MBOAT7, KIAA1549L, KATNA1, ZNF700, BCL2L10, IMP4, LMTK1, CPAMD8, FGFR1, DMXL2, GGH, MTA2, LRP10, ARHGEF40, CR1, LONP1, OIT3, SLITRK4, HELB, KARS1, EXOSC2, GCKR, LRWD1, USP34, MYO1H, GALM, SPAST, TOPORS, KRT77, NPHP3, CEACAM21, MFSD6, SCRIB
Column: mmc3.xlsx-Table_6-Unnamed_56
Caption: Supplementary tables

Genes (249): CTTNBP2, ZBTB7C, LRP3, NWD1, HERC1, PIDD1, MTR, DISP3, DAZL, PTGFRN, MAEL, CAMTA2, CACNA2D3, KRTAP9-9, ACTR1A, AP5S1, KHNYN, FAF2, ZFHX4, MYC, PTGS1, RP1L1, RPN2, ICA1, FRMD4B, EIF4G1, NCOR1, KLHL29, SEC31A, RRBP1, ZNF227, CSE1L, FAM171A1, EMILIN3, LILRA1, TMOD4, WDR24, SPDYC, PHKA2, CLIP2, MUC17, STAP1, PDP2, ANKRD13B, XPOT, NDE1, SLFN11, A1CF, VPS13C, MUCL3, TRIM3, ERC2, PGC, PRSS36, TTC34, PHF1, DNAAF5, ALMS1, CAMTA1, RAP1B, FRMD1, MAP3K9, MEGF11, TAF1, VPS28, KIF2B, GRXCR1, FAT2, RABL3, ARHGEF6, PCNX3, R3HDM1, GUCY1A1, ARMC5, RALB, ZNF614, SLMAP, B3GLCT, ZNF280C, SP1, DNAAF11, APPL2, RNF139, REPIN1, IWS1, SYNGAP1, ZNF616, TUBAL3, CHST15, DACH2, HLTF, BPIFB6, MMRN2, C19orf18, PAPSS2, CHPF, CIT, NECTIN1, STT3A, WNT5A, LUZP2, CACNA1I, CPA3, DLG2, GLI1, DOCK5, SMCO2, DLD, ANO3, TSC2, ADRB1, ADAMTS3, PCDHGA5, SLC25A31, GLG1, SOX13, FOXP4, CRHR2, MAP4K4, PLK4, ATN1, C22orf23, RBFOX3, FLG2, CALM3, TG, TTC3, ATXN7, TRIP13, TMEM145, ERBIN, TIAM1, RAB15, POLR3D, PFKM, OR10H4, ADGRV1, BAZ1B, DLX6, LMCD1, CSTF3, LMNTD2, PLAC8L1, OSTM1, KCNH7, ZNF148, ADAM9, UTP25, GIGYF1, APC, RTF1, LHFPL5, CGN, PTPN9, AHNAK, AMBRA1, MMP17, INTS8, TMEM214, FAM149B1, CSPG4, LTBP3, MAT1A, SYNJ2, ESYT1, WNK4, EPHA10, LAMC1, ADGRA3, FAM187B, AEBP1, VASN, DNAH2, CAMSAP2, UBAP2L, SRRT, IGFN1, ST7L, COL4A3, ADAM32, TRARG1, CSRNP2, WSCD1, SUCO, TRIOBP, LRRC8C, CRX, ZNF729, SBNO2, NT5M, ANO6, SUPT7L, DUS2, BRD1, CLVS1, SZT2, TRDN, CYBC1, METTL22, SIGLEC7, SOBP, AUTS2, PPP1R18, OR51S1, PUF60, EPB41L3, NKD1, SBNO1, AMBN, ZNF765, ARL8B, PITPNM2, MARS2, TSLIG3A, DBN1, MYBPH, ANK2, EDRF1, KCNH2, LMLN, PRDM9, DNAH5, AACS, PRND, ATP11C, TNNT2, ADCY2, SCN4A, ZNF530, HAUS6, KRT10, AP5Z1, SPTLC1, NRN1L, SERPINB1, GPR161, SMARCC2, ZNF512, HIP1R, CTSL, RAPGEF4, FCRL5, HELZ2, GPR179, ZNF709, LDB3, ZNF493, PPRC1, ZNF836
Column: mmc3.xlsx-Table_7-Unnamed_1
Caption: Supplementary tables

Genes (215): TRDN, AEBP1, MYBPH, SPDYC, EPB41L3, ARMC5, AUTS2, NDE1, KIF2B, NECTIN1, APC, ADAM32, TUBAL3, DUS2, B3GLCT, CHST15, KRT10, COL4A3, R3HDM1, CACNA1I, LILRA1, HIP1R, LRRC8C, TRIM3, CPA3, AHNAK, ERC2, CAMTA2, CYBC1, ACTR1A, TRARG1, OR10H4, TRIOBP, LUZP2, BPIFB6, GPR161, IWS1, DLD, RP1L1, ANO3, RAB15, C19orf18, ADAMTS3, SOX13, TSLIG3A, PTPN9, FCRL5, LAMC1, ATP11C, CTSL, KCNH2, FLG2, PLAC8L1, ZFHX4, EPHA10, FRMD1, AMBN, MAEL, ADRB1, AP5S1, ZNF512, SUCO, ADAM9, STT3A, IGFN1, DISP3, WNT5A, UBAP2L, APPL2, CLIP2, RBFOX3, SPTLC1, FAT2, CACNA2D3, PTGS1, PRSS36, ZNF148, AP5Z1, TIAM1, ARL8B, PDP2, DNAAF5, XPOT, HLTF, MMRN2, KCNH7, SOBP, TNNT2, PGC, HAUS6, DBN1, SUPT7L, KHNYN, CGN, TAF1, NKD1, NRN1L, VPS13C, DAZL, GIGYF1, RPN2, TMOD4, MYC, TRIP13, SLMAP, A1CF, EMILIN3, MAP3K9, SLC25A31, MAT1A, STAP1, PLK4, RAPGEF4, MEGF11, TTC3, GRXCR1, AACS, ZNF729, RRBP1, ZNF493, SMCO2, RABL3, SRRT, FAF2, VPS28, ST7L, KLHL29, VASN, LMCD1, TSC2, AMBRA1, C22orf23, FAM171A1, HELZ2, MUCL3, PRND, SLFN11, NT5M, CSPG4, FOXP4, TG, SZT2, WDR24, ZNF709, CIT, PUF60, CHPF, DLG2, ANK2, POLR3D, SYNJ2, MTR, UTP25, LDB3, INTS8, CALM3, CSTF3, ZBTB7C, FAM149B1, FAM187B, ZNF280C, METTL22, CAMSAP2, NCOR1, ZNF836, MARS2, ANKRD13B, LMLN, PTGFRN, EIF4G1, ADGRV1, PPP1R18, TMEM214, SERPINB1, LTBP3, PCNX3, TTC34, DNAAF11, RNF139, FRMD4B, PRDM9, ERBIN, BRD1, DACH2, ICA1, KRTAP9-9, ALMS1, MAP4K4, ADCY2, CRHR2, SIGLEC7, RAP1B, BAZ1B, PPRC1, RTF1, ATXN7, ADGRA3, PHKA2, DNAH5, ARHGEF6, RALB, CTTNBP2, SEC31A, MMP17, PHF1, OR51S1, DLX6, OSTM1, MUC17, SYNGAP1, LRP3, CSE1L, CAMTA1, DOCK5, PAPSS2
Column: mmc3.xlsx-Table_7-Unnamed_56
Caption: Supplementary tables

Genes (69): BCL11A, PFKP, G6PD, RASGRP4, PLCB2, WDR17, STMN1, KMT2C, PKHD1, CACNA1D, BRD3, HGF, FN1, MED12, PBRM1, GNA11, FGFR1, NOTCH3, BCOR, EPB41L4A, ITGA2B, SETBP1, TJP2, NKX3-1, CRISPLD1, IKBKB, AMER1, CR1, TNRC18, ENAH, MAZ, GLI1, PLA2G4E, ZC3H13, PAX8, INPP4B, BTK, PDGFRB, CARMIL2, TIAM1, GTPBP1, KAT6A, RBM15, PER2, DKK2, SMARCA4, PRPF40A, PEX2, MAPK12, CCNA2, CHD8, TNN, ZNRF3, ARID1B, PTPRU, PLEKHG5, AFF3, FH, RGS12, AFDN, POLR2A, RBBP6, ADGRL2, ASXL1, COL2A1, COL4A4, DST, CDC27, AMBRA1
Column: mmc3.xlsx-Table_8-Unnamed_1
Caption: Supplementary tables

Genes (5): MRTFA, RARA, KMT2A, NUTM1, PPARG
Column: mmc3.xlsx-Table_8-Unnamed_36
Caption: Supplementary tables

Genes (61): FH, KAT6A, BCL11A, BCOR, MED12, SMARCA4, TIAM1, AFDN, TNRC18, CACNA1D, IKBKB, PLEKHG5, HGF, RBBP6, ASXL1, MAPK12, AMER1, WDR17, TNN, PLCB2, POLR2A, PDGFRB, TJP2, DKK2, BRD3, PKHD1, ADGRL2, AMBRA1, PER2, PBRM1, G6PD, MAZ, ENAH, ZC3H13, DST, SETBP1, PLA2G4E, STMN1, NKX3-1, KMT2C, ARID1B, EPB41L4A, CR1, COL2A1, FN1, RBM15, FGFR1, GTPBP1, COL4A4, PFKP, PRPF40A, CRISPLD1, GNA11, PAX8, ZNRF3, RGS12, PTPRU, AFF3, BTK, CCNA2, CDC27
Column: mmc3.xlsx-Table_8-Unnamed_56
Caption: Supplementary tables

Genes (32): TSC2, AMBRA1, SBNO1, COL4A3, NKD1, MAP4K4, MYC, IWS1, TAF1, MTR, DLG2, XPOT, HERC1, ANO3, WNT5A, CACNA2D3, GRXCR1, CALM3, TIAM1, LAMC1, RAP1B, RALB, SP1, APC, TRIP13, FOXP4, ADCY2, GLI1, ARHGEF6, ZFHX4, NCOR1, ERC2
Column: mmc3.xlsx-Table_9-Unnamed_1
Caption: Supplementary tables

Genes (28): ADCY2, ANO3, MYC, ERC2, TSC2, NCOR1, TIAM1, XPOT, FOXP4, GRXCR1, COL4A3, ZFHX4, NKD1, APC, MAP4K4, CACNA2D3, TAF1, MTR, AMBRA1, RAP1B, WNT5A, ARHGEF6, IWS1, LAMC1, TRIP13, DLG2, RALB, CALM3
Column: mmc3.xlsx-Table_9-Unnamed_56
Caption: Supplementary tables

Genes (14): YLPM1, AHNAK2, AFF3, SMARCA4, PRODH, ZNF598, PBRM1, CUBN, TG, CDC27, DSPP, MUC2, TTN, KMT2C
Column: mmc3.xlsx-Table_10-Unnamed_1
Caption: Supplementary tables

Genes (20): ALK, LAMB3, LAMA1, PTCRA, FGF6, COL11A2, IL3RA, CRLF2, NOTCH3, CCNA2, GADD45G, CLCF1, MAP3K20, IL20RA, PRKCB, RAD51, CDC14A, UBB, CDKN2C, XRCC4
Column: mmc3.xlsx-Table_12-Supplementary_Table_12_Differentially_expressed_genes_in_TSC-RCC_cases
Caption: Supplementary tables

Genes (33): CACNG1, CAMK2B, JAK3, MPO, HELLS, XPA, MAPK12, MAP3K1, CAPN2, CACNA1D, GTF2H3, PDGFRA, CCNE2, FGF20, JAG1, CACNA1G, SFRP4, WNT7A, CACNA1C, TSHR, POLD1, RFC4, LEF1, UTY, COL4A6, IRAK2, TSC1, THBS4, CDH1, FGF7, SETBP1, RUNX1, MAPK8
Column: mmc3.xlsx-Table_12-Unnamed_1
Caption: Supplementary tables

Genes (202): WT1, BMP7, CCNO, EFNA2, SFRP1, IL2RA, PLA2G3, RPA3, CACNG4, IL24, FGF11, CALML5, HPGD, LEFTY2, FGF12, CHAD, FOSL1, FGF5, CACNA1G, FGF21, PROM1, EPO, HDAC11, WNT10A, EYA1, FGF14, CEBPE, IRS1, CCNE2, PRL, WNT4, FGFR3, MPO, HNF1A, IBSP, PLA2G4E, CACNA2D4, RIN1, MAPT, FAAP24, IL7, THBS4, MPL, ETV1, GRIN2B, CALML3, FLT3, TTK, IL11, PAK3, FGF16, PLA2G10, TNN, IL6, IL20RB, GNG7, WNT5A, FGF4, IL10, WNT10B, IFNA7, FGFR2, CALML6, EGF, SOST, RAD51, IL5RA, CAMK2B, AMH, IL1A, DTX1, WNT7B, FGF22, CSF3, RPS6KA6, PRKCG, PPP2R2C, FZD10, NODAL, RUNX1T1, PLA2G2A, MYCN, CSF2, NPM1, TCF7L1, IL13, NTRK1, TNR, CDKN2D, RET, BMP8A, CD19, DKK2, BMPR1B, FGF23, GATA3, CREBBP, LAMB3, RAC3, LEP, SMC1B, SHC3, IL1B, CACNA1E, IL12B, FZD8, GATA1, NOG, HMGA2, INHBA, GNG4, SFRP2, PKMYT1, RELN, IL12RB2, NASP, FGF10, GRIA3, GLI1, CACNA2D2, DLL3, PAX3, PAK5, PRKAR2B, PLA2G4F, IL23A, PAX5, BDNF, ETV4, CRLF2, PLA2G4A, CREB3L3, IL20RA, RNF43, BMP6, RASGRF1, FANCE, COL11A1, PTPRR, CXXC4, IL19, CCNA1, ZBTB32, IL22RA1, MYB, GDF6, TPO, PITX2, NTF3, IL12A, FGF3, CNTFR, WNT7A, LAMC2, EFNA3, FGF18, HES5, IL22RA2, FGF7, WIF1, CACNG1, IL23R, PDGFB, FGF20, ALK, MMP3, AMER1, NGF, SFN, CREB3L4, PTCRA, WNT6, NKD1, CXCL8, ZIC2, BMP5, TLX1, SIX1, IL1R2, FGF17, PRKACG, GRIN1, UTY, SHC4, FGF6, WNT2B, SSX1, KLF4, DKK1, IFNA2, FGF8, NR4A3, IL3, CHEK2, FASLG, PPP3R2, WNT2, DKK4, COL24A1, CACNG6, TGFB2, PTPN5
Column: mmc3.xlsx-Table_12-Unnamed_2
Caption: Supplementary tables

Genes (308): ATR, RASGRP1, H3C2, LIFR, MDC1, PPP3R1, ITGB8, KDM6A, AKT3, CDC25B, PLD1, ETS2, SRSF2, DDIT3, PIM1, GADD45G, GADD45B, BCL2L1, SOS2, MAPK3, VHL, MYD88, MCM7, STAT3, GTF2H3, NSD2, NFATC1, ERCC2, DDB2, JUN, PBRM1, CIC, CDH1, CCND3, JAK1, PLA2G4C, B2M, PDGFA, FOXO4, TLR4, TNFSF10, HDAC1, TNFRSF10B, NOTCH2, FGFR4, COL4A5, COL4A3, MET, TNFRSF10D, PLCB4, MLH1, EP300, NBN, THBS1, CSF3R, PML, CCND2, TSLP, WEE1, KDM5C, PLCE1, HSPB1, NGFR, BAP1, RAF1, NSD3, BAX, NUPR1, PIK3CA, GNAS, PRKAR2A, NRAS, CASP8, CYLD, SPRY1, ID2, CD14, CDKN2B, LAMA1, FUT8, PAX8, COL27A1, JAG2, BRAF, SKP2, HRAS, RAC2, GADD45A, TGFB1, ASXL1, TBL1XR1, ID1, ARID1B, TNFRSF10C, PBX1, FAS, RASAL1, TLR2, MMP7, PTPN11, GSK3B, CSF1R, MCM4, MSH6, MAP3K1, AKT1, SPP1, SHC1, H3C8, GAS1, SFRP4, LTBP1, LAT, SF3B1, FANCG, IKBKB, NFE2L2, CCND1, CAPN2, TP53, SMARCA4, EPHA2, MAPK10, STK11, RAD21, RPS6KA5, LEPR, NF2, SMAD4, ITGA3, CUL1, TSC1, GHR, SMAD3, SMAD9, PRKACB, IL1R1, SETD2, PRDM1, SOS1, MAP2K2, MAPK8, NOTCH3, MYC, SETBP1, POLR2H, ARID1A, DLL1, LRP2, BCOR, DDIT4, U2AF1, RELA, CASP3, HDAC2, MAPK1, RAC1, STMN1, TRAF7, SMC1A, MAP3K12, CDK6, CDKN1A, RPS27A, GNAQ, JAG1, PLA1A, AKT2, RAD50, IL6R, UBB, ATRX, MAPK9, GNA11, ERBB2, CTNNB1, FGFR1, KMT2C, RBX1, EGFR, PRKAR1B, IKBKG, ITGA2, GRB2, EIF4EBP1, PIK3R1, IDH1, CACNA1D, ITGA7, IDH2, PDGFD, H3-3A, KRAS, KITLG, NFKBIZ, PPP2R1A, JAK2, CDK4, DTX3, HOXA9, KAT2B, H3-5, PIK3R3, RUNX1, SYK, PPP3CA, MDM2, HSPA6, CASP9, BNIP3, HHEX, CHUK, TGFBR2, IGFBP3, TNFAIP3, RFC4, DLL4, ATM, FLNA, NCOR1, RHOA, COL1A2, PPARGC1A, PTEN, LEFTY1, HOXA10, SMAD2, SOX9, VEGFD, LAMA5, FLNC, HES1, GPC4, SMO, STAG2, DNMT1, IGF1R, BAMBI, ACVR1B, COL3A1, MAP3K5, XPA, BAD, H2AX, PIK3R2, MAP2K1, PRKX, H3C10, CACNA2D3, CDKN2C, ARID2, EFNA5, MAP3K20, TFDP1, DUSP6, AFDN, ABL1, TSPAN7, CBL, HDAC10, CREB3L1, FGF2, FUBP1, KMT2D, DNMT3A, PDGFC, MGMT, SOCS2, PPP3CB, NFKB1, PRKACA, PRKCB, MAP2K4, MSH2, PGF, FN1, PDGFRB, PRLR, ALKBH3, HSP90B1, CACNB4, GNG12, CDK2, IL15, SP1, ZBTB16, NF1, NFKBIA, PPP3CC, IL7R, VEGFA, PPARG, PCNA, POLB, IRAK2, NSD1, PPP2CB, SKP1, STAT1, COL11A2, ITGA6, PLCG2, NOTCH1, MECOM, HDAC5, HSPA2, POLD4, FOS
Column: mmc3.xlsx-Table_12-Unnamed_3
Caption: Supplementary tables

Paper: PMC6008483 (part 2 of 2)
